Gene lists read by software from the paper's tables and supplementary files (Rummagene). Names were converted to human gene symbols, whatever the organism studied; row order is not kept.

Genes (35): ARID1A, B2M, BTG1, BTG2, CCND3, CD70, CD79B, CIITA, CREBBP, DDX3X, DTX1, DUSP2, EP300, EZH2, FAS, GNA13, IRF4, IRF8, KMT2D, MPEG1, MYD88, NOTCH1, NOTCH2, PIM1, PRDM1, SGK1, SOCS1, STAT3, STAT6, TBL1XR1, TET2, TNFAIP3, TNFRSF14, TP53, ZFP36L1
Column: 41392_2023_1358_MOESM4_ESM.xlsx-汇总-Unnamed_4; 41392_2023_1358_MOESM1_ESM.docx-4-Gene
Caption: were retained; (3) variant allele frequency (VAF) >5% and read depth >10; (4) dbSNP (v14**7**)  Supplementary Table 7

Paper: PMC10083170
